Paper: PMC6238410
Gene lists read by software from the paper's tables and supplementary files (Rummagene). Names were converted to human gene symbols, whatever the organism studied; row order is not kept.

Column: 13073_2018_591_MOESM4_ESM.xlsx-Table_S2-TABLE_S3
Caption: genes currently listed as actionable in the database OncoKB (http://oncokb.org/#/actionableGenes) that contains information on **4**  Actionable genes. A table with details on all actionable genes analyzed. (XLSX 14 kb)
Genes (22): AKT1, ALK, ARAF, BRAF, CDK4, EGFR, ERBB2, FGFR1, FGFR3, FLT3, IDH1, IDH2, JAK2, KIT, KRAS, MDM2, MET, MTOR, NRAS, PDGFRA, PIK3CA, ROS1

Column: 13073_2018_591_MOESM5_ESM.xlsx-Table_S5_-cnv-Unnamed_6
Caption: more details, please see Additional file 1 section “Cell line analysis” and Additional file **5**  Cell lines analysis results. Two tables containing results on cell line data analysis. (XLSX 14 kb)
Genes (5): CDK4, ERBB2, FGFR1, MDM2, MET
